Paper: PMC9408670
Source: Rummagene, which extracts columns of genes from supplementary tables. Genes are given as human symbols even where the study used another organism, and not in the table's order.

Column: ijerph-19-09993.nxml--Influencing_Factor
Caption: are fairly reliable. The matrix of relationships between the influencing factors is shown in **Table 3**  Relation matrix of influencing factorsC2C10C3C5C7
Genes (6): C4A C2 C6 C3 C5 C7
